Paper: PMC12154169
Gene lists read by software from the paper's tables and supplementary files (Rummagene). Names were converted to human gene symbols, whatever the organism studied; row order is not kept.

Column: BIOT-20-e70057.nxml-TABLE_2-Surface_marker
Genes (5): PTPRC, CD14, NT5E, THY1, CD34
